Gene lists read by software from the paper's tables and supplementary files (Rummagene). Names were converted to human gene symbols, whatever the organism studied; row order is not kept.

Genes (44): ABCA1, ABCA10, ABCA12, ABCA13, ABCA2, ABCA3, ABCA4, ABCA5, ABCA6, ABCA7, ABCA8, ABCA9, ABCB1, ABCB10, ABCB11, ABCB4, ABCB5, ABCB6, ABCB7, ABCB8, ABCB9, ABCC1, ABCC10, ABCC11, ABCC12, ABCC2, ABCC3, ABCC4, ABCC5, ABCC6, ABCC8, ABCC9, ABCD1, ABCD2, ABCD3, ABCD4, ABCG1, ABCG2, ABCG4, ABCG5, ABCG8, CFTR, TAP1, TAP2
Column: pone.0131038.s006.docx-0-ABC_transporters_pathway_1
Caption: and S2 Fig. The lists of SNP-to-GENEs and the associated p-value are reported in **S1 Table**  Top associated SNPs to gene in ABC and proteasome pathway.(DOCX)  Click here for additional data file

Genes (40): IFNG, POMP, PSMA1, PSMA2, PSMA3, PSMA4, PSMA5, PSMA6, PSMA7, PSMA8, PSMB1, PSMB10, PSMB2, PSMB3, PSMB4, PSMB5, PSMB7, PSMB8, PSMB9, PSMC1, PSMC2, PSMC3, PSMC4, PSMC5, PSMC6, PSMD1, PSMD11, PSMD12, PSMD13, PSMD14, PSMD2, PSMD3, PSMD4, PSMD7, PSMD8, PSME1, PSME2, PSME3, PSME4, PSMF1
Column: pone.0131038.s006.docx-0-Proteasome_pathway_1
Caption: and S2 Fig. The lists of SNP-to-GENEs and the associated p-value are reported in **S1 Table**  Top associated SNPs to gene in ABC and proteasome pathway.(DOCX)  Click here for additional data file

Paper: PMC4482486
